Gene lists read by software from the paper's tables and supplementary files (Rummagene). Names were converted to human gene symbols, whatever the organism studied; row order is not kept.

Genes (14): ITIH4 G6PC1 PRKCG CGN HAMP ADAM8 HTR2C SAA1 LTB4R MMP3 PLG VWF FOXM1 EIF4EBP1
Column: OMCL2021-6648093.nxml--Gene
Caption: correlated with M stage. However, no genes were associated with age and N stage (**Table 2**)  The relationship between prognosis-related redox genes and clinicopathologic parametersNADAM8pCGNEIF4EBP1FOXM1G6PCHAMPHTR2CITIH4LTB4RMMP3PLGPRKCGSAA1VWF

Paper: PMC8084660
